Paper: PMC13591747
Source: Rummagene, which extracts columns of genes from supplementary tables. Genes are given as human symbols even where the study used another organism, and not in the table's order.

Column: v1.xml-Table_3-Targets
Genes (10): PRKCB KCNC3 GLRA2 GRIN3B CHRNB2 COXFA4 UQCRC1 MAPK12 MAPK13 MAP2K2
